Paper: PMC3103499
Gene lists read by software from the paper's tables and supplementary files (Rummagene). Names were converted to human gene symbols, whatever the organism studied; row order is not kept.

Column: pone.0018889.s002.xls-clustering-Genes
Caption: identify critical transcriptional regulators relevant to biological responses under external stimuli (see details in **Data S2**)  Provide detailed results for the analysis of in vitro data, including critical transcriptional responses, selected gene batteries, common significant CRMs recognized, and predicted relevant TFs.(XLS)  Click here for additional data file
Genes (1219): ITSN2 LILRB2 AKAP1 TNIP1 ADA SORL1 PREPL CERT1 TMEM71 AGTPBP1 NBPF10 PVALB IFIT5 TFDP2 USP25 PRRG4 NOP16 DOCK4 SERTAD2 SDS SLC1A2 TAF1A LAMP3 SMARCAD1 OAS1 IFI44L GPR132 CD80 HSDL2 CD83 JAML TET3 BST2 ATF7 LILRA5 XRN1 GIMAP1 ARL5B SPRY1 SRC DLC1 DEPDC7 GPR34 SNTB1 FAM20A CCL20 STAT1 TRIM14 TNIP2 ZNF589 ADORA2A NAA40 CIPC CCSER2 ZNF44 SGPP2 NRCAM TNIK NCOA2 DIXDC1 CLCN3 PNPT1 SLC30A1 RGS16 HERC5 HERC6 SRGAP2 CDC50A ST3GAL4 SEMA4D APOO TUBA4A NLRP12 SNX29 SECTM1 PMEPA1 USP3 TNFRSF10A DRAM1 BID TRANK1 RASL11A ZNF443 ZHX1 ERN1 SLC38A2 GEM RAD51AP1 H2AC19 DENND4A BTN3A3 ZZZ3 GSG1 SLC15A3 GBP2 NR2C2 ZBTB21 UAP1 CCL18 TACC2 ATR ZNG1F ABCC10 GBP5 HPGD GPCPD1 RIGI SAP30L TIMP1 CLASP2 SPRY2 TOR1B NR1D2 MMP12 PLEKHA5 IL32 AHR SLC1A3 FAR1 LRRK2 SHCBP1 NINJ1 GJB6 MAFB UBXN7 PKM TLR3 EPAS1 BAZ1A LONRF1 CMPK2 RSRC1 NOAZFP DDX5 PTX3 DNAAF10 SYTL1 LIMK2 RNF113A HSPA1B GGTA1 TNFSF9 GIMAP4 RAB33A CRTAM FLT1 PARP9 CEBPA OAS3 RBBP6 HSP90B1 TNF NFE2L3 TANC2 EREG BBX ESR1 CEP15 PDE4B RARRES1 DNAAF1 COL1A1 SERAC1 REV3L GOLGA6L4 TNFRSF9 SORBS1 CKAP2 RGL1 CP CXCL2 RAB35 SOS1 PPARG THYN1 STAT2 FRMD3 P2RX7 PUM2 NMI GFOD1 HESX1 KIF2A MX2 BRCA2 LY75 PTPN1 CCL7 XIAP PDCD4 FCAR COBL SRGAP2C TMTC1 CCPG1 B4GALT1 TRIM33 KLF11 MAP4K5 PANX1 TMEM97 HDGFL3 ZNF106 FGD2 FLVCR2 PHF3 FIGNL1 RTP4 YPEL2 CALHM6 SPN GYS1 IFNB1 ST8SIA4 APOL1 NBEAL1 CD40 TSR1 MRPS6 FOLR3 RYBP HIC2 ABAT CSF2RB HEY1 SEC31A PDS5B CLDN23 H4C15 ATP8B4 MID1IP1 CXCL5 DNAJC6 FOSL2 SH2D3C SPOCD1 FLRT2 SLAMF7 XYLT1 DPYSL3 ZNF136 TLK2 MYO1G ZCCHC2 SLC7A11 MMP7 IL12RB1 USP2 ZRANB1 MAFK SOCS3 MYCL MARCKS BHLHE41 C15orf61 SIGLEC10 MX1 FAM78A PSTPIP2 AP5M1 APOBEC3A HTRA1 SPAG1 TTLL1 NEK4 RHOH IFIT1 VSIR IGF2BP3 MYLK PPM1K F8 PDP1 RFC4 TCAF1 ADGRE1 ARHGAP5 SIPA1L2 SLC43A2 SLC24A4 ZBTB10 SLC9A9 ISG15 XAF1 FGL2 IRF7 KITLG ST6GALNAC3 CALR RAB7B FCAMR TRIM6 AVPI1 TBC1D9 SETDB2 JAKMIP2 CRACD PPP1R14C B4GALT6 HLA-DPB1 RNF187 CALD1 TAGAP RTN3 RSAD2 SHFL UBE2S XBP1 NEURL3 PHF11 PARP11 TSC22D3 MPEG1 SSB TRMT13 DICER1 PAQR5 PPP4R2 NFKBIA CMKLR1 FCGR2B ECT2 RNF141 NAA25 AFG2B SP140L DPYSL2 GIMAP7 BMAL2 RASGEF1A SELENOO KLHL24 RAB38 FLI1 BAK1 SAP30 FCGR3B JAK3 RETREG1 SERPINA1 NAB1 APOBEC3F AK8 HIVEP3 LST1 AMPD3 NIBAN1 TMPO OTUB2 FHL1 NEFH STARD13 LAT2 CEP68 ATP9A FAM241A GIMAP8 GSAP CTNNB1 C1QA STAP1 TSPAN13 NBN LRIF1 WNT5A FCRLB BCOR ANKH HELZ2 NR4A3 SPTBN1 ZMAT3 RELL1 EBI3 HES4 BRD3 INPP4A LILRB1 NUPR1 CRIM1 TNFSF10 CCL2 TNFSF4 ALDH1L2 TFEC MLLT10 TDO2 NUB1 PPP3CC DYRK3 IL15 GPR18 VWA5A DPP4 SLC2A3 SLAMF1 FADS1 MS4A7 CSF1 GNAQ DDX60L LHFPL2 TLR8 FPR2 SQLE IL7 MSH2 IL2RA BAMBI PLA2G4A OXR1 EPHB2 NLRC5 TIMP3 NLRC4 EXOSC6 TMEM50B ORAI3 GADD45A IFI16 RELA NIF3L1 P2RY13 TAP2 JAG1 GK TMEM107 LGALS3BP FMR1 HLA-DRA ZNF200 PCMTD1 RNF44 PTER OAS2 FSD1L TRIM32 PLEKHA2 GCLM GGH DNAJB9 TRAFD1 CXCL11 C9orf57 ZNF618 KCNJ2 KAT2B HMGB2 POMZP3 KDSR PRKAR2B TLR7 MDFIC CD74 SSTR2 ANLN PIM1 CRELD2 SLC41A2 CD44 EIF5 REL PCF11 GAS2L3 SERPINB9 ITGA3 ADM MAN1C1 PDLIM1 POGK ALKAL2 IRF9 IFT80 SRSF3 CPAP CDK1 ORC5 DDI2 IRAK3 EPHB1 MINK1 SRSF7 EHBP1L1 CD163 MT1M CCND2 CCL8 DGAT2 DCUN1D4 HYCC2 BMPR2 FERMT2 NSD1 OSGEPL1 APOL6 SLC38A1 WIPF1 GBP3 PNRC1 SIGLEC1 RDX MMAA CCNA2 B3GLCT NFATC1 MPZL1 NIN TRA2A PCSK6 CPD ALDH5A1 YAE1 BCL11A UHRF1 SELENOP CFLAR GRAMD4 MEF2C ANPEP CBS PANK2 LSM14A HLA-DPA1 SP110 ZFY NUDCD1 TRIM21 CCDC32 PRP4K SLTM TNFSF14 STEAP3 NEDD9 NLRP3 LAMB1 RABGAP1L CHST11 DDX60 TSHZ1 AICDA NT5C3A TDRD3 NLN IL18BP SLC35F5 QSER1 IFI6 TUBA1B THBS1 IL23A TWIST1 MGA CCL5 FGFR1OP2 TMEM37 ZNF746 C6orf62 CCL19 RICTOR DOP1A PLSCR1 FAM13A PAQR8 ETS1 BEX2 ZNF232 HMMR BCL2L14 ISG20 NOD2 STK4 HNMT SEC62 SAMD9 TRMT5 CHI3L2 SOD2 DNM3 PTPRJ PRDM10 OSR2 UAP1L1 KANK4 PRPF3 TARP PDCD1LG2 SLC45A3 TMEM268 RAPGEF2 RNF31 SYT11 IFI44 CYFIP2 DENND1B NKX3-1 RPL27A NOL4L CASP1 ARMC8 PSME2 TDRD9 SP100 RFTN1 TUBG1 PPIF PROCR TCP11L1 TIA1 ABHD2 MYC CDC42SE2 NR4A2 ASB1 MTMR1 ZNF224 S100A12 G6PD IDI1 MTURN CEP135 SLC19A2 LARP1 ASAP2 ENDOD1 SULF2 PRKACB EPRS1 MAP3K4 EXOSC9 ADAM12 GMPR IL4I1 SFT2D2 COXFA4L3 MGAT4A MAOA HLA-DQA1 PSMG1 CCDC125 MAP1LC3A KIAA0040 CCNA1 SCIN IL13RA1 NECTIN2 STOML1 SLC25A40 SEMA3C NR2C1 RAB20 DOCK5 MCUB METTL9 DSP CDC42SE1 TSLP SNRPA1 MIS18BP1 PML GRB10 ALOX5 SIAH2 IRF2 MAF GUCY1A1 KIF1B CDC23 ADGRG2 KDM5B FRYL ARL11 NQO1 VAV3 SERPINE1 RNASEK CLEC12A TCF4 TGFBR1 CYLD KLF4 LPIN1 SLC40A1 SLC16A10 OGFRL1 NAA16 TBC1D10A STX3 IL7R OGDH SAMD9L NUDT4B NMT2 MSL1 MS4A14 ZBP1 ABL2 ASNS NSUN3 MADD GPR65 CCNE1 SUSD6 SHMT1 IER3 CASP10 VLDLR ZFC3H1 SH3BP2 RASL11B PCGF5 ZNFX1 ACVR2A LYPLAL1 PLCL2 S100A8 BZW2 SHMT2 GTPBP1 ZMYM6 RCAN1 ADORA2B GBP1 PPP1R15A SRI APOL4 HS2ST1 RCSD1 DNAJB4 EDN1 RPP40 TIPE2 SPATS2L TUBE1 FAM217B SIGLEC7 NMRK2 IFI27 GBP4 GCH1 ENPP2 CCL1 ASCL2 PLEKHF2 TMCC3 NOCT TBC1D14 TOGARAM1 CBX5 TMEM39A ALOX15B KLF9 AGO4 LCP2 APOBEC3B CEP120 CCR5 SAXO6 STK26 TJP1 MYO10 RAB11FIP1 CBFA2T3 SEC14L1 IGF1R TAF5L CXADR APOBEC3G TNFRSF21 IL1RN GSTM4 ZNF318 NDP BRD2 IL1R2 AIM2 ADGRD1 NFKBID ZNF189 ADCY7 CKB OTUD1 DYNLT1 PLCL1 OGT ELAVL4 EIF2AK2 SRD5A3 CHD9 AMIGO2 TOB1 SP3 G0S2 ZFP90 MRTFB GRTP1 CLMP SRSF6 LINS1 TUBA1C CCL15 RUBCN ETV7 PRMT3 TRIM31 CYP7B1 NFATC3 CTPS1 SPRED2 F3 ZBTB5 CETN3 RAB8B GPC3 TBC1D31 IFT74 LZTFL1 OAZ2 STK17B CYP27B1 SEL1L TCFL5 TSPAN33 RHOBTB3 PRPS1 TUBB CCSAP THAP2 ZBTB4 HHEX N4BP2L1 HPS3 JAK2 IFITM3 CHD1 ADTRP CHN2 ABHD10 PHKA1 SLC7A1 SKA2 INF2 LACTB ADI1 SLC8A1 GPATCH11 EEIG2 ALAS1 PSAT1 CEP85L AGPS HSPA13 LAMP2 MNT CBX7 FRMD4A PDGFRL RASSF5 CSF1R SLCO2B1 USF1 USP30 IFNGR1 MYEOV ZNRF2 DAXX BTN3A2 INSIG2 TNFSF13B LHFPL6 FASTKD1 NFKBIZ CLEC4E BRIP1 ACSL3 CEP57 BABAM2 FNIP1 KYNU MIDEAS SLC39A8 SATB1 SLA CDS1 GCHFR FNDC3B C1QBP ZWILCH TP53INP1 FKBP5 SLC30A7 CXCL9 PPP3CA LONRF3 MMP19 SHISA2 PDZRN4 FPR3 ZBED1 TCF7L2 RFLNB APOL3 ZFP36L2 ATF5 FARP2 LGMN AKR1C3 TNFAIP8 UHRF2 MSR1 C1QC TLCD2 ROR1 STBD1 NUP50 GUCY1B1 LACTB2 CLN8 MMD IFIH1 NAMPT RASGEF1B ZNF226 SORT1 RUMY1 PLAC8 SLC5A3 HLA-DQB1 C1QB ELF4 PLD1 JADE2 ASPH INO80D NPL GPD2 CNOT8 TAP1 BPGM GPR68 IKBKE SQSTM1 TRAF3IP3 GRAMD1A SINHCAF TGIF1 MYO1B CSRNP2 NME8 IRF8 IRAK2 PSIP1 SLC25A12 NDRG2 MIS12 TYMS SIDT1 UBE2T SLC2A14 PHLDA2 ITGB1BP1 TRIM26 PELI2 TPBG PMAIP1 WWOX SGMS2 CREBRF PLAGL2 SLF2 SKIL TCEA1 ARRDC3 VEGFA NHS RUSC1 FFAR2 PARP14 CTDSPL NME2 CLCF1 KLF7 DUSP7 RHOB SLC7A5 BAIAP2L1 PLAAT4 CYP51A1 HMOX1 MERTK TNFRSF10D SLC60A1 IFITM2 PI4K2B CD38 CLEC12B PSPH LYL1 PRMT9 ATP6V0A2 PSMB9 UTRN SELENOI RCHY1 STIMATE LYN NINL FRAT2 USP6NL PDK3 HSPA2 ADAMTS5 NXF3 FPR1 LIPT1 FABP4 CADM1 PRKCB SLCO3A1 EEF2K ANKDD1A SEMA3A APOD FAM177A1 ATL1 ZDHHC13 FAM107B TTC9C ZBED5 TULP4 MTF1 ITGB8 TWF1 AKR1C2 ZNF395 GFPT1 HIVEP1 CXorf38 PIWIL4 IL10 PHF14 ADGRE3 LRRC32 MARCKSL1 HSD11B1 ZG16B EPB41L3 ALCAM TNC C3 SAMTOR KCTD3 IRF2BP2 ABHD6 YPEL4 ARRDC4 COL15A1 PHACTR4 C16orf54 PILRA G3BP1 ZMYM2 MMP14 BCL2L1 LYRM4 HELB RPS6KA2 UBP1 CD58 GCNT2 MICB TMEM91 HPCAL1 HLA-DQA2 BTG1 YARS1 MTFR2 HMG20A PHACTR2 DOK3 LACC1 CCR7 ZNF555 PCLAF SRSF11 CMTR1 APBB2 HIRA S100P IRF5 YEATS4 IL1B PDE4DIP IL1A HTR2B OGFOD1 PTPN2 HSPBAP1 RIT1 PSMA2 SRPK2 UGCG FJX1 HNRNPA2B1 CFL2 TXNL4B SESN3 KLHL8 PRIM1 RRM2 PMS1 ERAP2 TIAM2 ST6GALNAC2 CLIP4 PLA2G12A MS4A6A SGTB PDIK1L USP18 KCNE3 PIK3IP1 PXYLP1 PLAU ZNF770 MRC1 GPR183 TTC3 DHX58 ATP23 SLFN12 GMNN TRIB3 ZNF880 GIMAP5 IFNGR2 SMC3 RIOX2 SOCS2 EIF5A VAMP5 MINDY2 BAG4 NAV2 MBNL2 CPE ACOD1 PPP1R15B ST3GAL1 DEPP1 PHGDH SCLT1 TCHH PLCXD1 PGRMC2 BLZF1 CCL23 MBNL1 SUCO SNX20 GPAM DDX59 DIP2B TRIM22 TRIM5 MVB12B MAP3K8 JUP OLR1 FILIP1L MKRN1 KDM6B MYD88 NRP2 ASRGL1 RTN1 IGFBP4 KCNMB1 PLAGL1 MTHFD1L PTGS2 TPD52L1 MAD2L1 HERPUD2 CNP ELOVL7 RAB27A AKR1C1 DIAPH2 LRRC25 RUNX2 CHST2 CDC42EP4 ARHGAP22 SLC1A5 TNFAIP3 RAPH1 GSE1 C3AR1 TYMP VRK2 POGLUT1 CCNYL1 ACSL1 RNF213 EPSTI1 CDC42EP5 ACSL4 ZFX AP1AR PDGFRA CXCL3 HDIP1 PDGFA VIM C2 CORO2A BLNK TDRD7 GLS
